Paper: PMC6056949
Source: Rummagene, which extracts columns of genes from supplementary tables. Genes are given as human symbols even where the study used another organism, and not in the table's order.

Column: crt-2017-220-suppl2.xlsx-Sheet1-Unnamed_12; crt-2017-220.nxml--Affected_gene
Caption: Fig. 2. All the data with anonymized and deidentified patient information is available in **S2 Table**
Genes (6): BRIP1, CHEK2, MSH2, POLE, RAD51C, RAD51D

Column: crt-2017-220.nxml--Gene
Caption: RAD51C (n=2), and RAD51D (n=2). Characteristics of patients with non-BRCA1/2 mutations are presented in **Table 3**  Characteristics of patients with non-BRCA1/2 mutationsRAD51CRAD51DPOLEBRIP1MSH2CHEK2
Genes (12): BARD1, BLM, CDH1, CHEK2, MRE11, MUTYH, NBN, POLE, PRSS1, PTEN, STK11, TP53
